Paper: PMC5856404
Gene lists read by software from the paper's tables and supplementary files (Rummagene). Names were converted to human gene symbols, whatever the organism studied; row order is not kept.

Column: pone.0194630.s008.xlsx-Panel-Gene
Caption: Fig 1 shows an overview of the InVision liquid biopsy tumor profiling panel, and **S1 Table**  Exonic regions covered by the InVision liquid biopsy tumor profiling panel.(XLSX)  Click here for additional data file
Genes (35): AKT1, MED12, PPP2R1A, CCND1, TP53, PTEN, STK11, HRAS, FGFR1, GNAQ, ALK, FGFR3, CDKN2A, PDGFRA, FOXL2, NRAS, ESR1, KIT, IDH2, PIK3CA, EGFR, GNAS, KRAS, NFE2L2, ERBB2, U2AF1, BRAF, CTNNB1, GNA11, MYC, RET, MET, IDH1, FGFR2, GATA3
